Source: Rummagene, which extracts columns of genes from supplementary tables. Genes are given as human symbols even where the study used another organism, and not in the table's order.

Genes (43): NPHP3, CALU, VCL, SORBS1, WDR36, WDR48, UBE2Z, RTF1, BCKDHB, PPM1A, SYK, SLC14A2, CHD6, BTK, ZNF117, LTBP1, PDE4D, ZNF551, MATN1, NIPAL4, HSPA13, SEC23IP, CAMKK2, TRIM68, CCDC74A, VAPA, WDR35, ESYT2, PBK, NUDT19, EXOC5, ITPRIPL2, SRGAP2, RO60, ZNF239, DTNA, NLRC5, TJP2, CGGBP1, ZNF276, NCR3, SUDS3, BCAT1
Column: pcbi.1002621.s010.xls-microarray-Gene
Caption: We found 47 SNPs (on 47 genes) that were significantly different from 0 (see **Table S6**)  Significant APA-SNPs from the microarray, EST and RNA-seq analyses.(XLS)  Click here for additional data file

Genes (8): NIPAL4, UBE2Z, MRPS34, SLC14A2, NCR3, WDR36, ZNF276, HSPA13
Column: pcbi.1002621.s010.xls-GWAS-Unnamed_4

Paper: PMC3420919
